Paper: PMC11846522
Gene lists read by software from the paper's tables and supplementary files (Rummagene). Names were converted to human gene symbols, whatever the organism studied; row order is not kept.

Column: jir-18-2363.nxml-Table_1-Gene_B
Genes (5): ASXL1 DNMT3A NPM1 RUNX1 TP53
